Paper: PMC10313819
Source: Rummagene, which extracts columns of genes from supplementary tables. Genes are given as human symbols even where the study used another organism, and not in the table's order.

Column: v319.xml-Table_3-Baseline_MM_parameters
Genes (7): EXOSC1, EXOSC10, EXOSC8, EXOSC6, EXOSC2, EXOSC9, MRPL28
